Paper: PMC7074188
Gene lists read by software from the paper's tables and supplementary files (Rummagene). Names were converted to human gene symbols, whatever the organism studied; row order is not kept.

Column: genes-11-00155.nxml--Gene_Symbol
Caption: SERPINH1 (HR = 1.59, p = 2.00 × 10−03) also showed significant prognostic value (**Table 4**)  Univariate Cox regression analysis of miR-29c target genes based on the Netherlands cohortLOXL2ADAM12COL6A2SERPINH1LIMS1
Genes (5): LOXL2, ADAM12, SERPINH1, LIMS1, COL6A2
